Paper: PMC12300213
Gene lists read by software from the paper's tables and supplementary files (Rummagene). Names were converted to human gene symbols, whatever the organism studied; row order is not kept.

Column: life-15-01125.nxml-Table_2-Control; life-15-01125.nxml-Table_3-Red_Laser
Genes (7): CD14, NT5E, CD44, MCAM, PECAM1, ITGB1, CD34
